Source: Rummagene, which extracts columns of genes from supplementary tables. Genes are given as human symbols even where the study used another organism, and not in the table's order.

Genes (5): ATP2B4 CAMK2A CAMK2D GRIN2A HTR2C
Column: pnas.2211996120.sd05.xlsx-Dataset_S5-CTL
Caption: Dataset S05 (XLSX)  Click here for additional data file

Genes (13): ADCY3 ALOX15 CHRNA3 CHRNB4 GNGT1 GNGT2 GRIK3 GRM2 HTR2C KCNJ14 RAPGEF3 SLC38A2 TPH1
Column: pnas.2211996120.sd05.xlsx-Dataset_S5-MPL
Caption: Dataset S05 (XLSX)  Click here for additional data file

Paper: PMC10104554
